Paper: PMC5325426
Source: Rummagene, which extracts columns of genes from supplementary tables. Genes are given as human symbols even where the study used another organism, and not in the table's order.

Column: oncotarget-07-64071-s002.xlsx-Table_S1_sequenced_genes-Table_S1_Genes_included_in_the_target_capture_experiment
Caption: ALL, we performed deep next generation sequencing of the exons of 872 cancer genes (**Supplementary Table S1**)
Genes (849): ZNF331, ELL, TDG, RPL5, CDK2, ARHGEF12, AFF1, LYN, TRAF5, PPARG, SLC14A2, CXCL13, MAPK1, ETV6, STAT3, BRAF, CBS, CXCR4, H2AZ1, SIRT3, PBX3, ASXL3, KTN1, TPM3, WRN, PRMT1, TMPRSS2, SUV39H1, HLF, BUB1B, USP7, HDAC6, PCDHGA8, SDHB, ATG16L2, GMPS, BIRC3, NR4A3, LCK, CD22, CRLF2, NF1, ABCG2, ALDH2, ZAP70, SSX1, PLAG1, HDAC2, DLL4, NFKB2, ELK4, GYPC, PLET1, ASXL1, CHD7, PPP4R3B, ID4, TTL, ASXL2, ZMIZ1, HLA-DOB, RFC1, MET, DTX1, TRAM1L1, SET, CHD1L, SLC19A1, TSC2, ALOX15, SRSF3, TFG, MRPL28, KLK2, KDM6B, RALGDS, ITK, PRKAR1A, ASS1, ANK3, FANCD2, PARP11, HOXC11, ETV5, MSH2, NOS3, FBXO3, RAP1GDS1, CCND2, WIF1, UGT1A1, SUOX, CEP43, CREB3L2, CNTNAP5, LMO1, RUNX1T1, MSH3, HLA-DRB1, VEGFA, CD19, CIC, RPL10, HDAC5, XPA, IL6ST, AKAP9, IKZF3, UTP23, ABL2, PRKACA, EXT2, PTEN, ALK, FUT4, KRAS, CSF3, MEIS1, PRKCB, BRD3, CYP2E1, CLTCL1, BCL9, NKX2-4, CD7, NOTCH3, ERCC2, BLNK, CBLC, IGSF9B, ANKS1B, PPP1R9A, SLC45A3, MCM3AP, PALB2, KIF5B, GOPC, SUFU, TERB1, COX6C, IDH3A, PTPN11, ME1, MAML1, JAK1, CNTN2, DHX32, ARID1B, MED12, H3-3A, IGF1R, MIER3, TENT5C, PRX, NOTCH4, KSR2, EML4, FNBP1, DDX51, HOXC13, RYR1, PRDM2, HOXA11, ATM, EGFR, STAT5A, DST, FHIT, HDAC7, CCND3, LEPR, TRRAP, KAT2B, FADD, CHN1, GPC3, FLT1, NOTCH2, AVEN, DAXX, BCL2, ASPG, DMD, CAMTA1, CNOT1, TP53, NIN, BIRC5, LEP, SSBP2, SPRY3, CYP3A4, ABL1, PAX3, FCGR2B, KAT6B, MECP2, NHLH2, TNFAIP3, FAS, SYNE1, ROS1, ASNS, SMARCA4, CSMD2, SEMA4D, EED, CYLD, FANCF, TRIM56, MBD4, MTA2, NFATC1, LCP1, CREB3L1, CDH11, H3C2, EBP, TFPT, ATF1, RHOV, CD4, KDM2B, NBN, FANCA, FSTL3, ERBB2, FLT3, NSD2, HSPA8, ZNF384, ETV1, TTC12, UGGT1, MDK, UNC119B, SIRT4, LY6G5C, STIL, TPR, XPO1, NPM1, IL2, TAC1, HOXA10, SETDB1, EHMT2, FGFR2, CHD6, NCOA2, KDM1A, APEX1, AFF3, SLC4A10, SOX2, EP300, PTPRC, PICALM, EPB41L4B, DAPK1, IL10, SERPINE1, PDGFB, OLIG2, CYP1A1, IL15, HDAC8, AKT2, SRSF2, SYK, TFEB, ALS2, MAF, TFRC, TRANK1, NELFB, TNFSF10, PHF6, PRDM1, CHD1, SF3B1, U2AF1, LPP, HPSE, RET, VTI1A, MYB, ECT2L, UHMK1, WWTR1, OMD, PBX1, PER1, USP6, BLVRA, MSI2, MMP2, CCNA2, KMT2D, TCF7L2, SHMT1, HES1, TNFRSF1A, RCSD1, EP400, CD99, SMAD4, ZNF521, SDF2, PAX7, HIP1, CCNB1IP1, LMNA, LIG4, KRT79, FIP1L1, HMGA2, SETD2, KMT2A, TRIM27, MYCN, SLC11A1, IKZF2, PIK3CA, NSD1, AFDN, DNAI7, WBP1L, KMT2C, MSN, ATG16L1, CTNNB1, TYMS, YWHAE, AFF4, BTG1, NUTM1, CXCR3, ZMYND11, IDH3B, MUC5B, WT1, P2RY6, SMARCB1, CCDC6, RAF1, BMPR1A, FUS, CNOT3, PDE4DIP, FOXO4, LMO2, SLC4A2, CDK12, HOXA9, MYD88, EPOR, CHEK2, IDH2, ELF4, CD40, TPM4, TET1, BIRC7, RECQL4, UHRF1, PBX2, EXT1, H3C6, ACSL3, CD79A, BCR, CEBPA, ANKEF1, NTRK1, ABCC2, DUX4, ROR1, FBXO11, NR3C1, PPP2R1A, PTS, MUTYH, EBF1, MAP2K4, CD8A, CDK6, EVI5, ATXN1, HRAS, RARA, MBD2, HEY1, CCL2, TAS2R30, TNF, CD33, FER, CD2, JAK2, HDAC4, RUNX1, SSX4, MALT1, GFRA1, MAGEC3, MSH6, GAS7, CLCA4, FLT4, UNC80, MYC, DAAM2, MDM4, MCAM, PORCN, DDB2, PCDHGA12, NFIB, SFPQ, PBXIP1, GIMAP4, DDX5, SMYD3, OPRK1, CREB1, TFE3, DPH5, PRMT2, EZH2, CCND1, WRAP73, LHFPL6, MTA1, MPO, ING2, TRIB2, NSD3, CD74, ETV4, COL7A1, GNA11, IDH3G, TP53INP1, SLC34A2, IL21R, ING5, APC, ARID2, POU5F1, NRAS, HEATR1, CD5, SLC2A14, RANBP17, CD34, CLTC, BCL3, THRAP3, CBX7, OPN1LW, SS18L1, MTHFD1, CPN1, FANCG, NT5C2, SIRT7, DNAH5, TSC1, PLA1A, PDGFRA, DDX6, STAT5B, KIF1B, HNRNPA1, NKX2-1, SEPTIN4, ASTN1, KDM5A, VHL, RBM15, SNX29, NUP214, DNAAF6, FUBP1, SH3GL1, KDM6A, PBX4, MITF, GSTM1, FAT1, IL7R, TCF7L1, SBDS, ERCC5, BTK, CHIC2, CCDC28A, ERCC3, TCF12, P2RY8, RAD51B, MAFB, SSX2, PTPN6, DOCK6, BLZF1, TP73, AOX1, DICER1, CXCL8, DNMT1, KAT6A, F13A1, ZMYM2, PRDM16, ADAMTS16, PMS1, CNTNAP1, FGFR1, PCM1, UBR4, ARNT, HNRNPA2B1, EWSR1, BAX, BRCA2, TLX3, TET2, ABCB5, KAT5, TSPAN7, DNM2, MLH1, TPMT, MPL, MN1, NQO1, CD24, TRADD, CES1, MRTFA, SLC52A3, GSTP1, TLX1, MYCL, BCL11B, DDX10, COL6A2, SMARCA2, CRTC3, MEN1, LASP1, ERCC4, H3C3, GPHN, ASMTL, ERCC1, HDAC1, LIFR, EML1, ITPA, XRCC1, MAML2, NEGR1, NDRG1, FASLG, HNF1B, FOXP1, STAG2, HMGA1, CCNE2, CAND1, MT-ND4, PRCC, NFE2L2, TRIP11, ZNHIT3, SEPTIN6, CD96, ABCB1, HOXA13, FPGS, COL19A1, FEV, FGFR3, CBX3, TULP4, NIPSNAP1, AICDA, IKZF1, CYP2D6, FLCN, FANCC, HDAC3, FOXL2, SCARF1, RELN, STK11, BACE2, XKR7, KRT20, SDC4, LRIG3, CDX2, HLA-DOA, AMER1, TAF15, FARSA, SUZ12, TCEA1, HNRNPR, CHCHD7, CBFB, FH, KDR, FCRL3, EFNA5, PCLO, CDKN2A, ZKSCAN8, SRGAP3, IGFBP2, MYH11, TOP2A, KDM5C, MMP9, CHD3, TNFRSF14, JAK3, PHOX2B, PMS2, TTN, CDKN2B, RPN1, TNFRSF17, BCOR, AKT1, HSPA1A, MLLT1, NUTM2A, CDH1, POU2AF1, XPC, GGH, GKN1, TCL1A, BCL11A, GATA1, ZRSR2, TEF, SDHD, MLF1, MBD1, TET3, CREBBP, IDH1, MAGEA4, GNAQ, SCLY, BAP1, PAX5, BRD1, ATIC, PRF1, BLM, RGS12, JAZF1, IL7, BCL6, TERT, FBXW7, RAPGEF3, NF2, RPL22, KRT82, GSTT1, BCL7A, HOXD13, MTOR, MT-ND3, TPCN1, ARID1A, PIM1, HOOK3, CCNE1, CHD5, SP1, SH2B3, GOLGA5, ING3, E2F4, PRAME, WAS, ABCC5, CD79B, FRAS1, EZR, ADGRL1, FHDC1, KIT, CDKN1A, DNTT, CIITA, HLA-DPB1, CARD11, NAT1, SS18, TRIM33, ARSA, KIAA1549, EPHA3, SHH, SPRY4, PIK3R1, BMI1, MLLT3, DNMT3L, HERPUD1, NCOA4, SARDH, ABCC1, CD70, COL1A1, ASRGL1, CBL, TAL1, MDM2, EIF4A2, MECOM, NUMA1, FAM120A, NUP98, CASP8, TBL1XR1, PAG1, NACA, PDGFRB, SMO, GNAS, DEK, CD274, TSHR, ANPEP, ERG, ATRX, TSGA10, ASPSCR1, PAFAH1B2, NUTM2B, TCF3, HOXD11, MTHFR, KDM5B, PBRM1, SIRT2, NAT2, MYH9, CXCL12, CD1D, BRCA1, MTTP, HOXD4, JUN, DOP1A, MTAP, CDK4, MBD3, MS4A1, GATA3, DNMT3B, RMI2, PCSK7, NOL4L, PRDM9, CANT1, LIME1, ELN, MUC1, FLNC, SDHC, PML, CARS1, DNMT3A, MTR, COL18A1, MTA3, TAL2, HSPA1B, BRIP1, SIRT1, MTCP1, NTRK3, CBLB, MUC16, CBFA2T3, PRMT5, KDM4C, LRP2, CYP3A5, BAALC, DDIT3, HFE, GRM2, MTRR, LYL1, BRD4, HMHB1, LARP1B, H4C9, BICD2, PPP2R5E, LTA, CFAP47, NCOA1, SOCS1, NOTCH1, BCL10, FLI1, ARID5B, VDR, BRD2, LCP2, REL, RB1, N4BP2, MME, PAX8, FANCE, CD247, NCAM1, TCTA, TENM2, ING4, CSPG4, CR1, GATA2, IRF4, TBC1D9, CDKN2C, EPS15, TRAF1, NONO, ING1, MLLT6, MLLT10, RUNDC3B, CCL19, TOP1

Column: oncotarget-07-64071-s002.xlsx-Table_S4_diagnostic_mutations-Unnamed_4
Caption: ALL, we performed deep next generation sequencing of the exons of 872 cancer genes (**Supplementary Table S1**)
Genes (428): BIRC3, MMP2, ROS1, CAND1, TCF3, STIL, NOTCH2, RHOV, TCF12, SDHC, FGFR3, MBD4, CBS, PHF6, BCR, ATG16L2, BRD1, CHD1, MAML2, NFKB2, CD22, LIG4, TCF7L2, BLZF1, MN1, KMT2D, NOS3, CDH1, SDC4, H3-3A, GSTP1, ATM, FUS, RUNX1T1, TET1, MLLT6, FARSA, ING1, CFAP47, SET, H2AZ1, ANPEP, FLT1, PIK3CA, KMT2B, CCNB1IP1, SIRT3, GPHN, PLET1, ATRX, PRDM1, CR1, ETV6, DAAM2, BCL9, TPMT, SMARCA4, DMD, FGFR2, COL19A1, SUZ12, NEGR1, COL18A1, IKZF3, CHD6, CBLC, TSPAN7, TSC2, KDM2B, UHMK1, CLTC, SMO, FLT4, NSD1, DNAH5, CDK4, PAX3, SLC2A14, HDAC4, GATD3, RPL10, JAK3, SH3GL1, RPL22, RALGDS, MAML1, CANT1, MSH6, XRCC1, CNTNAP5, ASXL3, SLC4A2, TULP4, EXT1, ABCG2, ZNF331, BRCA2, ELN, CHD5, EED, TPM4, PPP2R5E, NCOA1, FUBP1, KDM5A, ZMIZ1, ERBB2, COL1A1, FEV, KSR2, HERPUD1, IDH3G, ING2, ABCC1, HDAC5, USP7, MED12, C9orf78, IGSF9B, SS18L1, TP53INP1, XPO1, RBM15, RAF1, WRN, TNFSF10, SS18, HELLS, MTR, CNOT3, SETD2, IKZF2, CASP8, CD96, PRMT5, ERCC2, ADGRL1, BCOR, GATA3, LCP2, NSD2, HDAC7, MPO, FRAS1, MT-ND4, BCL11B, KDM5B, MTA2, PAX7, FOXP1, NUMA1, HDAC6, DAPK1, RARA, TET2, MUC16, GIMAP4, LCK, NOL4L, ASTN1, MECP2, TTN, ZRSR2, ME1, BUB1B, MCM3AP, KIF1B, MSI2, DNM2, LRP2, DNMT3B, DDX6, ERG, RET, GLB1, ERCC5, N4BP2, RB1, ASPSCR1, ARID1B, TOP2A, CCND3, SIRT2, MECOM, EBF1, TERT, NF2, JAZF1, MAGI1, BCL11A, MLLT10, FAT1, SP1, NTRK1, FBXW7, CBLB, NUP214, CIC, TP53, MYCN, CDK12, HOXA10, KAT6A, MSH2, TRIM56, NKX2-1, TAL2, RANBP17, CARD11, PRKCB, MTRR, POU2AF1, PHOX2B, SH2B3, PTS, AOX1, U2AF1, ARNT, NPM1, EP400, MUTYH, NIPSNAP1, HNRNPA2B1, UBR4, SEMA4D, PCLO, DNMT1, PAX5, TEF, FIP1L1, ALK, MYH9, TRRAP, FANCA, NBN, ELF4, SMYD3, OPN1LW, UHRF1, NF1, SLC11A1, HEATR1, MAGEA4, CHD3, FLNC, BAP1, TDG, NSD3, ABL1, AKT2, ANKEF1, SLC14A2, COL7A1, SIRT1, PTPN6, TRIB2, STAT5A, CYP2E1, CHD7, HOXC11, RUNDC3B, PLA1A, DTX1, CNOT1, MUC5B, IL7, TERB1, KMT2A, IL7R, DDX5, ZNF521, ATF1, PDGFB, FOXO4, HDAC2, TBC1D9, ING5, TTC12, PDGFRB, PCM1, MCAM, KAT5, EIF4A2, SF3B1, CBL, KDM6B, ACSL3, EVI5, AFF1, SMARCA2, TFEB, ALOX15, KRAS, BRD3, CCNA2, MTOR, IDH2, PPP4R3B, BACE2, TRIM33, ASXL2, KDM1A, LMNA, ANK3, PML, EFNA5, NRAS, RFC1, CREBBP, GMPS, TRANK1, GRM2, PTPN11, CHIC2, SLC4A10, SHMT1, TPR, PMS1, FCRL3, AFF3, HIP1, CBX7, DST, ERG28, JAK1, BIRC7, DNMT3A, KAT6B, CDKN2A, TLX3, VDR, KDM6A, FLI1, EBP, JAK2, RAPGEF3, AFDN, CSMD2, ABCB1, COL6A2, UNC80, ASXL1, ATXN1, EPB41L4B, LEPR, CSPG4, APC, EGFR, PICALM, ABCB5, BMI1, KMT2C, ZAP70, TSC1, KAT2B, RGS12, MYH11, SH3D19, MDM4, NQO1, PTEN, NOTCH3, ABCC2, GATA2, UGGT1, BRD4, TNFRSF14, STAG2, PPP1R9A, MBD2, EPHA3, RYR1, TFRC, TENM2, SCARF1, SETDB1, CDH11, CD7, CXCL12, TNFRSF1A, WAS, MTTP, PRDM16, RUNX1, ELK4, WRAP73, MYB, GOPC, LASP1, PMS2, MTA1, RNF2, IDH1, ARID1A, RECQL4, MAP2K4, MYD88, KIT, MT-ND3, FANCG, DOCK6, FLT3, RELN, BRCA1, NTRK3, SSBP2, SYNE1, BRIP1, DICER1, GNAS, IL6ST, ERCC1, CHD1L, IGF1R, IKZF1, NOTCH1, ETV1, EP300, TET3, AKAP9, WT1, DOP1A, CNTN2, CD274, PDE4DIP, DHX32, MDM2, NKX2-4

Column: oncotarget-07-64071-s002.xlsx-Table_S5_selected_mutations-Unnamed_4
Caption: ALL, we performed deep next generation sequencing of the exons of 872 cancer genes (**Supplementary Table S1**)
Genes (12): NOTCH1, MAML2, EBF1, ARID1A, NOTCH2, DTX1, SYNE1, EP300, CREBBP, ATRX, AFF3, HDAC2

Column: oncotarget-07-64071-s002.xlsx-Table_S6_relapse_1_mutations-Unnamed_4
Caption: ALL, we performed deep next generation sequencing of the exons of 872 cancer genes (**Supplementary Table S1**)
Genes (149): AKAP9, PLA1A, ABCB5, MTA1, UBR4, ABL1, EIF4A2, CHD7, MMP2, HDAC6, COL18A1, ROR1, PDE4DIP, DAAM2, CREBBP, SYNE1, KDM5A, WT1, HDAC4, SH2B3, KRAS, ZMIZ1, IL7, EZH2, CIITA, FLT4, PCLO, FGFR3, CCND3, ANK3, TET2, MLLT6, TNFRSF1A, CCNA2, ING5, TET3, ERG28, MTTP, TSC2, RYR1, CDKN2A, CARD11, DNMT3B, ETV6, DDX5, SEMA4D, FCRL3, CHD5, POU2AF1, MTRR, ING1, AFF3, RFC1, ZNF331, MUC5B, MYD88, NFATC1, NIPSNAP1, TTN, BRD4, DAPK1, MSI2, ABCB1, MTR, EPHA3, ABCC1, ARID1A, TRIM33, UGGT1, NOTCH1, TBL1XR1, COL1A1, COL7A1, PTPN11, WRN, NOTCH2, CHEK2, CHD6, KDM4C, BMI1, CR1, ELN, EBF1, NBN, BRD1, SIRT2, TLX3, NRAS, NKX2-1, CDKN2B, DOP1A, IGSF9B, MUC16, TDG, TRANK1, CHD3, CSPG4, DST, NOTCH3, ABCG2, ASXL2, EP300, ASPSCR1, PER1, NT5C2, SCARF1, HELLS, TRIM56, IDH1, BIRC7, ALK, CIC, CSMD2, HOXC11, KDM6B, BCR, DNMT3A, APC, MYC, GIMAP4, MT-ND4, AOX1, GPHN, GLB1, MSH6, PAX5, PCM1, ADGRL1, CBLB, NUP214, IKZF1, AFF1, SIRT1, KAT6B, N4BP2, CDH11, FUS, MAGI1, KMT2D, PRKCB, GATA2, KDM5C, BCL11B, TULP4, FLT3, MLLT3, ZNF521, ETV1, TPR

Column: oncotarget-07-64071-s002.xlsx-Table_S7_relapse_2_mutations-Unnamed_4
Caption: ALL, we performed deep next generation sequencing of the exons of 872 cancer genes (**Supplementary Table S1**)
Genes (57): MLH1, ABL1, KDM5A, KAT2B, CHD3, SMARCB1, ANK3, SH2B3, CIC, NOL4L, DDX5, HDAC5, AOX1, SYNE1, KDM2B, UHRF1, CREBBP, ERCC2, ING5, IGSF9B, RAF1, SARDH, ELN, TSC1, TRIM56, DDX51, HDAC2, ASXL2, ETV6, UGGT1, EZH2, CR1, BTK, MAGEC3, PCM1, ING1, MBD4, FLT4, TTL, KRAS, CNTNAP5, MTRR, ACSL3, AFF3, ABCC2, ABCC1, EP300, EBF1, KMT2D, MUC16, BIRC7, ALK, CHD5, IDH1, MTR, TSC2, SSBP2

Column: oncotarget-07-64071.nxml--Gene
Caption: the somatic mutations in the diagnostic cohort. We identified 19 putative driver genes (Table **2**)  Driver genes identified in ALL patients included in the diagnostic cohort (n = 172)NOTCH1PTENPHF6FBXW7DNM2RPL10NRASKRASPTPN11FLT3CREBBPKMT2DWHSC1IL7RATRXSYNE1FUBP1DNAH5ABCB5
Genes (19): PHF6, FUBP1, DNM2, KMT2D, NOTCH1, DNAH5, KRAS, CREBBP, IL7R, NSD2, PTPN11, NRAS, FLT3, FBXW7, ATRX, RPL10, PTEN, ABCB5, SYNE1
